Paper: PMC8410591
Gene lists read by software from the paper's tables and supplementary files (Rummagene). Names were converted to human gene symbols, whatever the organism studied; row order is not kept.

Column: 41586_2021_3758_MOESM1_ESM.xlsx-Sheet1-Unnamed_0
Caption: (grey) contradicting pLoF in these genes. NMD, nonsense-mediated decay. Further details are provided in **Supplementary Table 1**  Homozygous pLoF variants in genes associated with autosomal recessive and X-linked phenotypes in OMIM
Genes (158): ABCA5, ABCB7, ABCC2, ADAMTS17, ADAMTSL4, ADCY3, ADRB3, AEBP1, AGXT2, ANO5, ANO6, ATR, BCAM, BFSP1, CACNA2D4, CARD9, CASR, CD36, CDK5RAP2, CFAP53, CFHR1, CFHR3, CHIT1, CLCN1, CNGB3, CNTN2, COL6A1, CRYBB3, CSF2RB, CUBN, CYP26C1, CYP2C19, CYP2D6, DCXR, DMGDH, DNAH9, DNAI1, DOCK6, DOK7, DPY19L2, DPYD, DPYS, DRC1, DSC3, DTNBP1, DUOX2, DUOXA2, EPX, EYS, F13B, FANCM, FCN3, FOLR1, FRAS1, FUT2, FYCO1, GH1, GP1BA, GPNMB, GPR179, GRM6, GUF1, GYS2, HAL, HEPHL1, HLA-DQA1, HLA-DQB1, IGLL1, IL17RC, IQCE, ISCU, ITGA3, KATNIP, KIAA0586, KRT1, KRT74, KRT8, KRT83, LAMA1, LCA5, LCT, LIPH, LPL, LRIG2, LTC4S, MASP2, MCM9, MESP2, MGME1, MLC1, MMP1, MPO, MSH3, MUTYH, MYO9A, NCF4, NDRG1, NIN, NPC2, NPHP4, OCLN, OPLAH, ORAI1, OTOA, OTOG, OTOGL, PCK2, PDE6B, PDHX, PGAM2, PHKG2, PI4KA, PLA2G7, PMS2, POMC, PRKRA, PRPH, PRSS12, PTPN22, PTPRQ, RFC1, RIPK4, SBDS, SEC31A, SHPK, SLC22A12, SLC24A5, SLC26A1, SLC28A1, SLC29A3, SLC34A3, SLC36A2, SPG7, SPINK5, TAPBP, TDO2, TECTA, TEX14, TMC6, TMPRSS15, TNXB, TOP3A, TOR1AIP1, TRDN, TREH, TRIOBP, TSPEAR, TTLL5, TTN, TUBGCP6, UCP3, UPB1, UROC1, USH2A, USP45, VPS13C, WDPCP, ZNF335
